Paper: PMC10703697
Gene lists read by software from the paper's tables and supplementary files (Rummagene). Names were converted to human gene symbols, whatever the organism studied; row order is not kept.

Column: 41588_2023_1561_MOESM4_ESM.xlsx-Fig_4b-gene
Caption: **Source data**  Source data for Figs. 1d–f, 2d, 3a,b, 4b,d, 5a,e and 7b,c,e,g and Extended Data Figs. 2d, 3b, 5c, 8a, 7e and 10a,c,f
Genes (108): ZNF804A, MYC, TP53, DLGAP1, SEL1L3, H2AC17, SHISA5, LTB, HIPK3, PALM2AKAP2, BTG1, LPP, DTX1, PATL2, UST, ZNF516, VMP1, IRF8, SPRED2, PRDM5, IGH, RFTN1, CXCR4, INPP4B, OSBPL10, BIRC3, GRID2, TCL1A, IPO8, SGK1, RUBCNL, LANCL2, NCAPD3, PDIA4, BTG2, RHOH, TMSB4X, TRDN, ZCCHC7, BCL7A, RAB3GAP2, EEIG1, ETS1, BCR, IGLL5, CADM2, IMMP2L, SLC35F3, SLC30A6, SLC30A4, TAFA2, MYO1E, BLK, STK3, CPEB3, BCL2, CIITA, FHIT, FAM53B, IGL, IQCE, IL1RAP, SLC25A36, PIM1, FOXO1, MYO16, NOL4, CHM, GRIK2, USP42, DNAH8, DIAPH2, TRAPPC9, BMP7, LHPP, FCHSD2, DMD, ST6GAL1, WWOX, ZFP36L1, IGK, BCL6, ROBO2, PRIM2, FAM186A, NCOA3, COG5, S1PR2, CAMK2D, UHRF2, EZR, CSMD1, PGR, IL4R, CD83, MYBL1, SLC9A9, EIF4A2, RNF144B, BACH2, FAM110B, MCPH1, UBQLN1, CALN1, HMBOX1, SOCS1, SYTL2, POU2AF1

Column: 41588_2023_1561_MOESM4_ESM.xlsx-Extended_Fig_10c-geneName
Caption: **Source data**  Source data for Figs. 1d–f, 2d, 3a,b, 4b,d, 5a,e and 7b,c,e,g and Extended Data Figs. 2d, 3b, 5c, 8a, 7e and 10a,c,f
Genes (1684): NIT2, PRDX3, GRAP, PIP4K2A, COPS5, P4HB, FGG, PLG, ARAF, SNRPD1, METTL3, ACYP1, ANP32B, USE1, MBNL3, NUDC, CLPP, TRAPPC4, EMC6, SSU72, GLTP, CWC15, NAA50, MLKL, SLC25A6, CYB5R1, DSTN, RNASEH2A, CPOX, MTM1, DNAJC17, ACY3, GLO1, RPS6KA5, RPP38, PHB1, PMVK, FKBP1A, SLC25A32, GPN3, COPZ1, THADA, PCYT1A, PSMA1, NOC3L, ATP6V1D, ARRDC1, BABAM2, PSMC5, GRB2, FUBP1, HAUS8, HGS, CDC5L, PDIA6, MAT2B, TMED7, FKBP2, LIG4, TNS3, EIF3C, UROD, RBX1, TMEM87B, RNF220, PA2G4, HGH1, CARS1, DCK, CDH6, CALCOCO2, MRPS15, THUMPD1, UCHL5, FDXR, SETDB1, SRGAP2, RBM8A, ACBD5, TXLNG, TIPE2, PPIL3, YWHAQ, LETMD1, PPP6C, SKP1, RAD51D, PSMD14, FN3KRP, TRIM56, CREBBP, MPDU1, UBE2I, GGA3, TRIM38, NIT1, GCSH, SDHB, SNU13, CCT2, GINS1, CSK, MORF4L2, CPNE3, RAP1B, RFC3, SMARCD2, NRF1, PANK2, ARIH2, GTF3C5, XPNPEP3, EIF6, TTC27, EI24, UBE3C, MLEC, MRPL44, OTULIN, CDK14, LSS, POLB, BROX, POLE3, WBP2, TRAF3IP3, PIK3CD, ASPH, TCL1A, RABGGTA, TIMM17A, RPA3, NCF1, MED1, MCFD2, RAD21, CCNB2, DOK3, CAND2, CCNH, BKGD, CSNK1D, QDPR, CYRIA, IRAK4, MRPL41, NADK2, SNRPD3, DCTD, MRPL38, DOCK8, YWHAZ, SCAMP3, NDUFC2, SEPTIN9, STAMBP, COX20, MYEF2, ABHD10, COX5A, PDCD4, COPE, VPS33B, MTA2, CSNK2B, SLC43A2, SYNGR2, MAPKAPK2, GRIPAP1, LTV1, PDZD8, CSTB, MRPS23, GNPDA1, PURA, MED27, EIF4E, TPMT, GDPGP1, XRCC6, PLCG1, LRRC57, CEP97, DECR1, MMAA, DPH2, NCOR2, RMDN1, NUP93, RTRAF, HTT, NEK7, PEA15, ILKAP, TXNDC17, ABRACL, PAIP1, TBC1D1, RUVBL1, POLDIP2, ABT1, PGAM5, RPS28, EEF1B2, ST13, ZNF598, TBC1D15, IGBP1, UBXN4, TFCP2, MIF, DRG1, TNPO1, VKORC1L1, GOPC, HAUS4, PPP4C, FRYL, CPSF2, CDYL, KCNAB2, TRIM32, RPL11, PSMC4, FAM120A, RFX5, ARHGAP30, HCCS, SNRPD2, GAPVD1, NIF3L1, HMGB3, TRAPPC6B, PIKFYVE, UBE2M, PLRG1, STX18, LRRC47, ADPRH, RAB11B, CSTF2, TAPBP, TRAPPC3, KPNB1, USP11, ELOVL5, NTPCR, EXOSC7, HEXB, CTNNBL1, PSMC1, MRPL46, MRPL33, MINK1, BRAP, COG2, NUP88, SGF29, TTC4, PPOX, BMI1, DNAJC13, VPS4A, CUL2, UPP1, SLC16A3, MRPL58, TPM4, FIBP, STK17B, NCAPD2, WDR89, CD27, GOT1, MESD, HLA-DPA1, MAP4K5, MTMR14, AARSD1, THOC6, COL1A1, MIS12, MIPEP, SOD2, CCDC93, MAPRE1, EHBP1L1, RCC1L, OSTC, PRC1, NUP85, CHCHD3, BAG2, MAEA, CYTH1, PDE12, PSMB1, KCTD5, FBXW11, PSME3, KDM1A, GATAD2B, HMCES, IQGAP1, EMC8, ISG15, SLAMF7, BRMS1, NSFL1C, FDFT1, LCMT1, SIRT1, OTUB1, KDELR2, KLC4, PTPA, HTATIP2, AIMP2, AQR, PPP1CC, TRMT61A, SHMT2, UTP4, STARD7, MSN, DDX39B, SFPQ, RPS6KB1, PITPNA, TM9SF4, PRKAG1, PAFAH1B3, ANXA4, CD180, PDLIM7, SPECC1L, MYO18A, MST1, NCOA7, RBP4, TRAPPC5, SEC61B, MEF2B, FASTKD4, FGFR1OP2, HDHD2, CDK7, HMGCL, SSB, VPS39, GET1, MYG1, PI4KA, LPXN, ATP13A3, CAD, MRPL50, POLR3D, TRIM24, DTYMK, MGAT2, DENND4C, VPS35, ETFB, PSMD6, ATXN10, FIS1, SFSWAP, IDE, PDF, TMBIM1, NDUFB10, SNRPF, RABEPK, EXOC1, EXOG, MTX2, TRIM11, PRPF38B, P2RY8, TESC, RPS21, CRYBG1, NDUFA5, GINS2, UBAP2, ITCH, SNX6, ETFDH, VPS36, PYCARD, HLA-DMB, GNPNAT1, SEC61A1, EFHD2, TMEM33, SPAST, FCGR2B, PPP2R1A, F5, GRK2, IMMT, PDXP, PSMB4, GHITM, VAMP7, IPO9, MFF, CISD1, RALGPS2, GET4, B2M, ARPC5, ZCCHC8, PFN1, PPP3CA, DGKZ, ATAD2B, LRRC40, APAF1, MRPL39, NONO, DFFA, GTF2A2, CTBP1, YWHAB, ATG2A, ORC6, POLR2G, GMEB1, POLD1, TGFB1, ANP32A, PTER, MTRES1, ANKRD44, MRPS16, TOMM34, CCT4, SARS1, SPCS3, NDUFAB1, UBE2K, NOP58, MYL6, COQ8A, RPS16, FAM120C, NEK9, NDUFB9, DKC1, LASP1, SRRT, MED8, GSN, RETREG2, CYB5R4, ATG5, PDS5B, EXOC5, PGP, TMBIM6, PPIH, DCUN1D5, MBOAT7, KDM5C, ISOC1, NAPG, HAGH, RPL7A, ABAT, TOMM70, PPIB, LYPLAL1, CPSF1, PITX2, COPS6, GPS1, PSMA6, SCYL1, RAB3GAP1, VPS41, NUDCD1, PPP3CB, URM1, SAR1A, BRI3BP, CBR4, SLC25A4, MRPL1, SNRPE, TSNAX, RBMX2, SELENOT, DCTPP1, HPRT1, SFXN1, RHOF, QTRT1, BIRC6, DNTTIP1, POFUT1, PSAT1, NAA10, ITGB7, MZB1, TAMM41, PSMA5, RCHY1, CNN2, PRKD2, ECSIT, MRPL18, SUPV3L1, EMC4, PTBP3, PAIP2, RPS2, PAF1, RSF1, UFM1, FUNDC2, IKBKB, ARID3A, EXOSC5, NKRF, PLOD3, CASP2, NDUFV2, PPP1R9B, PDHA1, AIMP1, DCPS, DDI2, UBXN7, TMED4, IFT27, SH3GLB1, NOAZFP, BTN2A1, AKR1A1, CNDP2, TSSC4, ADK, PSMB5, PACS1, EIF3H, RPF1, UBLCP1, BLOC1S1, GSTP1, TRMT11, ECHDC1, ECH1, MRPL14, GSTZ1, TRMT1L, PEPD, NT5C3A, OXA1L, TCF20, CAPG, METTL14, ARMC8, ARMC1, PDCD7, NUP210, PRDX1, COX7C, LANCL1, MICOS13, YIPF3, MDP1, PSMD11, UBE2A, CIAO2B, RABGGTB, YWHAH, PRDX2, POLR1D, MLLT1, SEPTIN7, ARL8B, GGA1, PRKAA1, TMEM126A, CIP2A, SFXN4, PEX11B, CCT8, PPP2R5E, NDUFA9, NDUFS5, MAP3K7, LAGE3, MTPN, SH3BGRL3, MRPL20, ARHGEF2, TATDN1, DMAC2L, ERLIN2, RHOG, ARL3, AGO1, PSME1, DDX17, RHOA, GLRX5, MRPL23, INTS8, YWHAG, TRMT112, STIM1, NSL1, TRAF4, ARL2, RAC2, NUDT2, TRIM25, EMC2, PITHD1, RBM38, SDHC, SCAMP1, RPP25, SNRPB, NDUFB1, NMNAT1, RPL10A, SAR1B, PIP4K2B, ERP44, AKR7A2, MRPS21, CFAP298, TXNL4A, GSR, CLASP1, BANF1, COXFA4, NDUFS1, UBL5, DNPH1, RRAGC, ZNF318, TMEM184C, KIF5B, PLEC, MPC2, CIB1, EIF3F, OARD1, CDC123, STIP1, DNPEP, PHPT1, VPS37A, EIF5, EXOSC2, SIRT5, LSM7, RPP30, SMAD5, PSMB3, CMTM6, MNAT1, ERI3, H2AC21, BTK, TMUB1, EIF2B1, RPS6KA4, USP39, CPM, RPS11, PPIE, RPL22, ZMPSTE24, U2AF2, PSMG2, VPS8, CASP6, SNX2, PPIL1, GMPPB, RBM15B, HLA-DQB1, GPAA1, MKRN1, AP1G2, TLE5, DNAJB12, CUL1, NUDCD3, RNASEH2C, SQSTM1, RAVER1, PPA2, TPP2, CAT, TMED10, ADISSP, PSMD5, ISG20, AKR1B1, ZNF787, PIGU, MTPAP, MRPS7, FTH1, CC2D1A, NIPSNAP2, FNTA, TMEM167A, PRDX5, CAMK2D, HNRNPUL1, NFKBIE, PACSIN2, RBBP5, DHPS, DCPH1, SLC7A6, EIF3B, ALDOA, ADO, PSMB9, SUGP1, HPS5, CBR1, SBNO1, TNFAIP8, RGS19, SEC22B, GPKOW, TSLIG3B, KIF13B, DRAP1, PRPS2, FXN, EIF1, MRPS18B, MEAK7, TMEM160, BID, NDUFS2, NDUFB8, TMOD3, PHB2, RABAC1, MOB4, EXOC2, AGMAT, ATAD3A, NCBP3, LDHA, KPNA6, PPP1R7, RAE1, FLI1, SLC29A1, RB1, LOC102724023, ADI1, DAPP1, AP1S1, WDR33, NSMCE4A, MAGOH, IGSF8, FKBP11, PSMD9, COMMD2, WDR46, SORD, MRPS31, GALNT7, TSN, GMDS, POMP, NAPA, IDH3G, TTF2, HUS1, AK2, CMC1, CD81, NHP2, CSTF1, DENR, STAU1, PTRHD1, ATP5MC1, HMG20A, RALGAPA1, MRPS34, TJP2, ALG2, KIFBP, BUB3, EZH2, PPP3R1, CBX1, SMARCA2, PNP, ZMYM4, NAA35, DNAJC11, DTNBP1, AHCY, CKAP5, UBA2, IRF2BP2, UBE3D, LAMTOR1, DFFB, EIF3M, NAXE, PPME1, AK3, USP28, POLR1C, CARMIL2, RAB7A, NUP133, MRPL4, PFDN4, SCO2, CCDC127, OMA1, RNASEH2B, METTL21A, DNAJC3, MT-CO1, UBFD1, DYNLRB1, MAPK1, IL16, PLEKHF2, PSMA4, PPP2CA, MBLAC2, NUDT21, AP2A1, CTSS, CRKL, TMPO, TIMCC, ARHGEF1, MAP2K7, TST, TALDO1, PDXDC1, NLE1, NTMT1, NAA25, VPS53, VPS45, ATP5F1C, CNP, CLIC1, FABP5, HINT3, PSMC6, GINS3, ACP1, CASP1, RPE, FAF2, IGF2BP1, TRMT61B, SLC7A6OS, TOLLIP, COPB2, NUDCD2, NT5C, SERPIND1, TARS1, KHSRP, SIAE, LMBR1, EIF2S3, NFS1, POP7, CRK, C1GALT1C1, IKBIP, PSPH, TPI1, H3-7, GID8, HSD17B7, CRIP1, UBE4B, MPI, COMMD6, APRT, NSDHL, KRT6A, SURF4, LSM2, COPS2, ZFYVE1, TFB2M, PTCD3, EIF4G1, SIKE1, SUPT4H1, TAF6, EIPR1, SYNCRIP, GABARAPL2, ABHD11, PPA1, AP3S1, KLC1, HAUS6, NIPSNAP1, MRPL28, MLYCD, PPID, PEF1, RPS14, RGS10, RBBP4, SNX3, APOE, APPL1, DDB2, HSD17B8, BAK1, C8orf82, PDE6D, ARPC4, JADE3, PWP1, RMP64, PLD3, SLIRP, BCAS2, BPNT1, PRKAR1A, PTRH2, METTL16, LYPLA2, CARD11, TECR, C1GALT1, UNC119B, DAZAP1, FUT8, CHEK2, MRPL22, S100A4, FCHSD2, CP, COPS7B, RNF114, SKA3, NDUFS7, MAT2A, MTFR2, YIPF4, RNF138, PDIA5, RAB9A, CHP1, NSMCE1, SACS, DENND2D, STUB1, ATP6V1B2, CENPC, ARF4, TTC9, UCHL1, PSME2, FEN1, AIP, PRKCSH, DAP3, ATP5F1D, UBE2G1, ARHGAP45, LAMTOR3, LRCH3, PPP1CB, RWDD1, DPM3, MRPS6, SLC35A4, SRSF3, MBD2, GTF2E2, RAD23A, ARL6, CYC1, NUMA1, CD2AP, RPL36, TFB1M, PRPSAP1, MOB2, ADH5, HINT1, ISOC2, TES, POLD2, CALM3, DHRS7, PRPF39, DENND10, COG4, GEMIN6, MT-ND4, PGM2, ANXA6, CLN3, PDCD6, DHTKD1, LMNB2, MT-ND5, MRPS35, SUN2, SH3GL1, CNOT9, ABHD17B, KHDC4, USP15, VPS26C, PEX3, UNC93B1, MTCH2, MIA2, LMBRD1, SF3B6, IKBKG, TMCO1, TBC1D10C, EHD4, XPO4, TRIM4, DERA, HMOX2, TSLIG1, MDH2, GLMN, ITPA, TBPL1, ALKBH1, DNAJA2, PDIA4, FAM50A, RAB14, UBE2F, TOP2A, NDUFS6, TMED9, MBD3, LTA4H, TMEM167B, THG1L, MSI2, HGFAC, NOP10, IDH3A, RAB8B, MYD88, ABCE1, MACF1, PCMT1, NME1, TWF2, SEPTIN6, OCIAD2, LEMD2, MCTS1, TREX1, SLC25A15, NUP188, CTSC, EEF1E1, TBC1D10A, VPS51, LIMS1, MRPS24, LARP7, BAG5, WAS, AGAP2, PAN2, PDCD11, TTI2, PABPC4, RPP14, TSPAN33, TIPRL, UCHL3, PUM1, PPP2R1B, GINS4, NUP160, UTP6, EXOSC4, ECI1, SMAD4, NUDT5, CCT5, CCDC22, LSM4, CDK2, G6PD, PAXX, ADSL, CASP3, FBL, MAN2A1, SWAP70, METAP1, TRIM27, SNRPB2, TMEM97, ACTN4, USP34, PABPN1, ZNF24, METTL1, HMGB2, ADA, TRAPPC13, ENOPH1, NOC4L, POLR2E, MRPS11, PSMB10, ZNF622, CTH, RPIA, DCXR, ERO1A, COMMD7, BORCS5, UBR4, CUX1, DESI1, ERAL1, CAPZB, ABHD12, PAFAH1B1, OGFR, USP4, HDHD5, YARS1, SRSF9, DCP2, ELP6, HEMK2, SCFD2, ROCK1, SBDS, BECN1, TIMM23, ALKBH5, MRPL19, COMP, GC, CBX5, MGMT, TCEA1, PGRMC1, FBXL18, RPL30, SPI1, VPS4B, SNX8, GOT2, HNRNPA3, POLR2C, UBE2N, SNX12, GLRX, AIRIM, MTMR6, WIZ, DYNLL2, ARPC2, PIH1D1, POLR2B, TAGLN2, NUDT16L1, STAM, ARMC10, MRPL13, DNAJC9, STIM2, RNF126, TXN2, CLIC4, MRPS26, PYCR2, CEP41, ANAPC7, MPG, RPS9, RRP8, KYAT1, ACBD6, AIDA, GSTO1, LMNB1, NUP54, SATB1, CAB39, INPP5B, SF3A2, CYRIB, TRMT1, ITPR2, TFG, SCFD1, PCBD2, PAK1IP1, PUS7, ALDH18A1, COMTD1, SF3B5, TUBGCP3, TNFAIP3, SAMHD1, DUS1L, CD74, IMPA1, TSEN15, LACTB2, NDUFS3, DDT, UFC1, EOGT, PNKP, MRPL9, NDUFB4, PSMC3, RPTOR, FHIT, NDUFB11, LYPLA1, NUDT4, TPRKB, SEPTIN1, RPS5, RMND5A, STAT5B, PYCR1, HACD2, PMM2, EEPD1, GIGYF2, SNX5, P4HA1, MOSPD2, MAP3K1, LAMTOR2, MAP2K2, VTA1, FGB, MYO1D, SSBP1, TRUB1, RALA, PPP2CB, ARID4B, RFC5, GLRX3, PITPNB, ARL6IP1, COMMD8, CHMP2B, TRMT10C, PARP4, REXO4, RIOX1, CZIB, EMD, PPP3CC, RPS12, ERP29, ENO1, CBX3, TBCA, SF3A1, ZYX, POLR3F, GCN1, HSD17B12, COX15, INPP5D, PACSIN1, UQCC1, COMMD5, STX16, GFUS, C9orf78, PSMA2, CLN6, MRPL43, AARS2, DLD, PTK2B, MTOR, RNF113A, IDI1, MACROD1, TSFM, PSMA8, LPCAT4, RDH11, GOSR1, NAA20, LAMTOR4, ACOX3, PIK3C3, PDCL3, RPS17, GEMIN7, VAV2, ARPC1B, STK26, RUFY1, OCIAD1, PGLS, PTP4A2, GCLM, BCS1L, IGHMBP2, RUNX3, ACTR10, BAG6, DIABLO, SNRNP40, CHEK1, RBM4, NXF1, TXN, XIAP, RAB22A, TBC1D23, THYN1, DCUN1D1, BICD2, VPS18, ESD, DYNLL1, SF3B4, TPM3, CCDC69, PPP1R21, DGAT1, RNF181, SPG21, TMEM126B, PSMB2, PSMB8, OLA1, RCC2, SUMO1, PRPSAP2, PNPO, EIF3K, STAG1, PELP1, REEP5, COG5, STX12, THOC5, RPL17, PDK3, CACYBP, RCN2, GAK, MED18, NCK1, HECTD3, PNPLA2, NIPSNAP3A, PUM2, RPL27A, PPIP5K2, APIP, GRHPR, FTL, BLOC1S3, ALB, PSMB7, UBE2V1, STAT5A, MRPL15, MCUR1, CHURC1, MRPL53, CAMK2G, RAP1A, PDCD6IP, HMBS, CISD2, FAHD2A, WDR70, DRG2, CMSS1, NOA1, CTPS2, DUT, POLR1E, SLAIN2, MRPS22, EIF4G2, WDR77, ALOX5AP, TXLNA, RNF170, SMYD5, EMG1, CIAPIN1, TMEM208, SLC25A3, PSMD10, DRAM2, RAP2C, TOR1A, AP2B1, COX5B, FAHD1, REXO2, DAD1, GOLGA7, ACTR5, ATG3, FAM162A, TBCB, RBM10, EEF1D, PTPN2, ATP6V0D1, ARPC3, RAF1, COQ5, SRI, BCAP31, CAPNS1, F8A1, KDSR, TTI1, MRPL27, COMMD3, SLC30A6, ATPAF1, KTI12, PARK7, GMFG, TMEM205, BCCIP, SLC25A10, ARHGAP25, TBCE, PRPS1, SUMF2, GCDH, WARS2, COPS8, IER3IP1, ABI1, PMS2, PPP5C, NUTF2, MCAT, CBFB, IRF3, LTN1, EZR, RAC1, NSMCE3, PSMD12, PRAG1, SERPINB9, GOSR2, MTHFS, TMEM201, IREB2, MRPL10, STK10, MORF4L1, ZPR1, STRN3, PPP1CA, GUK1, SRPRB, SFT2D2, MTFMT, ERLEC1, TIMM17B, GIT2, WDR5, PSMA7, ANKFY1, PSMC2, CCAR2, SMCHD1, ZYG11B, MALT1, LAMTOR5, HS2ST1, ATP5ME, ELOB, PABPC1, GOLPH3, PPCDC, SLC35F2, RBCK1, MSH3, ATP5PB, MTAP, PIGG, OVCA2, TTC1, FANCI, WDR91, CFAP20, TBL2, SMS, ABCB6, GGA2, SRRM2, DDX51, FKBP5, TOR4A, SHC1, NUDT3, RER1, UAP1L1, DNAJC7, MOB1B, SDHD, CSTF3, RPRD1A, YWHAE, ADPRS, EIF2B2, GCHFR, BLMH, MOB3A, RPL22L1, PAFAH1B2, RPAP3, GMFB, PARG, RPS15A, ORC5, MKLN1, CSNK2A1, ELP3, RTCB, ACTR3, TXNDC9, PHF5A, MTCH1, CDCA8, HECTD1, PLPBP, DERL1, PEBP1, CALU, NAMPT, APEX1, GGH, PIK3R1, KRT17, GSTK1, TOR3A, MRPL37, FUBP3, NRM, COPG2, GLOD4, CCDC25, TRAPPC1, LPCAT3, CDC42, RPS27, ZNRD2, MRPL21, IST1, KIF15, CSNK2A2, MITD1, PGAM1, RPL12, MCU, TERF2, MED23, MRPS27, ARHGAP4, RPLP0, THEM6, L2HGDH, BRCC3, HARS2, BEND3, NIP7, PKN1, RNF213, SF3A3, SEPTIN2, RAN, NLRP2, CDC45, MRM1, AKT2, PARVB, ABI3, CUL4B, RPL13, TKFC, LSM6, LIG3, MRPL17, OS9, RPRD1B, TNPO2, CARM1, HACL2, IKZF3, PSMD13, ILF3, ABCB8, NUF2, FBXO7, STAT6, TRIP12, COMT, GALNT2, ZNF384, EPM2AIP1, BRK1, TRMT10A, ERH, PUM3, CDC37, COMMD9, QTRT2, SCRIB, CHUK, ELOC, MMGT1, HEXA, MRPL45, SIGMAR1, GALNT3, NCOA5, PDXK, MEF2D, EIF2D, VAPB, COX6B1, POLR1B, TUT1, RPL10, ATOX1, GNPDA2, PSMG3, GNAS, SLC6A6, RAP1GDS1, ZFPL1, ATP5MF, STAG2, SLC25A1, LDAH, SAFB2, MIEN1, EPS15L1, MARCHF5, IFT25, XPO1, SNRPG
